Gene lists read by software from the paper's tables and supplementary files (Rummagene). Names were converted to human gene symbols, whatever the organism studied; row order is not kept.

Genes (2390): A2ML1, A4GALT, AAK1, AARSD1, ABAT, ABCA1, ABCA2, ABCB4, ABCC4, ABCC5, ABCD4, ABCF1, ABCG1, ABHD17B, ABI2, ABLIM2, ABLIM3, ABR, ACACA, ACACB, ACAD11, ACAD8, ACADM, ACAN, ACAP1, ACD, ACKR1, ACOT11, ACOT12, ACOT2, ACOT4, ACOT7, ACOT9, ACOX2, ACOX3, ACP1, ACSBG1, ACSF2, ACSL4, ACTG1, ACTG2, ACTN1, ACTR2, ACTR3, ACTR3B, ACTR5, ACVR2A, ADAM11, ADAM19, ADAM8, ADAM9, ADAMTS2, ADAMTS6, ADAMTS8, ADARB1, ADAT2, ADD3, ADGRA3, ADGRB1, ADGRB2, ADGRD1, ADGRG1, ADGRG5, ADGRG6, ADGRL2, ADH5, ADIPOR2, ADM, ADORA1, ADPGK, ADRB2, ADSS1, AEBP1, AEBP2, AFDN, AFF2, AGFG1, AGL, AGPAT4, AGTRAP, AHCYL1, AHCYL2, AHDC1, AHNAK, AHR, AIDA, AIG1, AK1, AK2, AK9, AKAP11, AKAP13, AKAP9, AKNA, AKR1A1, ALDH3B2, ALDH5A1, ALG14, ALPK3, ALS2, AMACR, AMD1, AMHR2, AMOT, AMPH, ANAPC13, ANGEL2, ANGPTL4, ANK2, ANK3, ANKEF1, ANKH, ANKHD1, ANKRD10, ANKRD12, ANKRD17, ANKRD24, ANKRD28, ANKRD33B, ANKRD44, ANKZF1, ANO10, ANO6, ANPEP, ANTXR1, ANXA1, ANXA5, ANXA6, ANXA7, AOPEP, AP1G2, AP1S2, AP1S3, AP2B1, AP3M1, AP3S1, AP4B1, APBA1, APBB2, APBB3, APIP, APLP2, APOBEC3B, APOC1, APPBP2, APPL2, APTX, AQP3, AR, ARAP1, ARAP2, ARAP3, ARB2A, ARFGAP1, ARFGEF1, ARFGEF2, ARFGEF3, ARGLU1, ARHGAP10, ARHGAP25, ARHGAP4, ARHGAP45, ARHGEF10, ARHGEF11, ARHGEF12, ARHGEF16, ARHGEF17, ARHGEF19, ARHGEF25, ARHGEF3, ARHGEF5, ARHGEF7, ARID1A, ARID3A, ARL17B, ARL4A, ARL4C, ARMC10, ARMCX3, ARMH4, ARSG, ART5, ASB16, ASGR1, ASH1L, ASH2L, ASPH, ASPSCR1, ASTN2, ASXL1, ATAD1, ATAT1, ATF2, ATF6, ATF7IP, ATG13, ATG2B, ATOSB, ATP11C, ATP1A1, ATP1B3, ATP2A1, ATP2A2, ATP2C1, ATP5F1A, ATP5F1C, ATP5IF1, ATP5MC2, ATP5MJ, ATP5PB, ATP6V0A4, ATP8A2, ATP8B3, ATRNL1, ATXN2L, ATXN3, ATXN7, AURKC, AUTS2, AVIL, AVL9, AXIN2, B3GALNT1, B3GAT1, BABAM1, BACE1, BACH2, BAIAP2, BAIAP2L2, BANF2, BANK1, BARX2, BAX, BBS5, BBS9, BCAS3, BCAS4, BCAT1, BCKDHB, BCL11A, BCL2L12, BDH2, BDNF, BEND5, BEST4, BFSP1, BICD1, BID, BIRC6, BLTP1, BLZF1, BMP1, BMP2K, BNC2, BNIP3L, BRCA1, BRD9, BTBD9, BTF3L4, BTG2, BUD31, C11orf24, C14orf93, C1D, C1QTNF5, C1QTNF6, C1orf167, C1orf198, C1orf21, C2CD2L, C2CD5, C3orf52, C4orf36, C5, C5orf24, C6orf141, C6orf89, C8orf34, C9orf85, CA13, CABP1, CACNA1G, CACNA2D3, CACNG7, CACYBP, CADM1, CADM3, CADPS, CALCOCO1, CALD1, CALU, CAMK2A, CAMK2B, CAMTA2, CAPZA1, CAPZB, CARD11, CARF, CARS1, CASK, CASP10, CASP3, CASP7, CASZ1, CAV1, CBLB, CBLC, CBR4, CBX4, CBX6, CCDC186, CCDC24, CCDC39, CCDC62, CCDC77, CCDC81, CCDC88A, CCDC88C, CCDC97, CCM2L, CCN4, CCNB1, CCNB1IP1, CCNC, CCND2, CCNE1, CCNF, CCNG2, CCNH, CCNI, CCNL1, CCNT2, CCNY, CCPG1, CCSER2, CCT2, CCT3, CCT5, CCT8, CD300C, CD34, CD38, CD40, CD44, CD46, CD47, CD6, CD9, CD93, CD99, CD99L2, CDC25C, CDC42, CDC42BPA, CDC42BPG, CDC42EP3, CDCA3, CDH10, CDH2, CDH6, CDK13, CDK14, CDK19, CDK5RAP1, CDKN2A, CDKN2C, CDYL, CEBPD, CELF1, CELF2, CELF3, CELSR3, CEMIP, CEMIP2, CENPL, CENPP, CEP135, CEP162, CEP164, CEP350, CEP57L1, CEP76, CEP89, CEP97, CERS5, CERT1, CES1, CES2, CFAP206, CFAP251, CFAP298, CFAP43, CFAP91, CGREF1, CHAF1A, CHAF1B, CHAT, CHCHD3, CHD3, CHD9, CHEK1, CHGA, CHL1, CHRFAM7A, CHST6, CHTF18, CHTOP, CHUK, CHURC1, CIAO1, CILP, CIRBP, CKS1B, CLASP2, CLCC1, CLCNKA, CLDND1, CLEC5A, CLIP1, CLIP3, CLK1, CLK4, CLTA, CLTC, CMTM4, CMTM8, CNDP2, CNGB1, CNIH4, CNKSR1, CNKSR2, CNNM2, CNNM4, CNOT2, CNTLN, CNTN4, CNTNAP2, CNTNAP3, CNTRL, COA1, COL11A1, COL11A2, COL14A1, COL16A1, COL17A1, COL18A1, COL19A1, COL25A1, COL27A1, COL2A1, COL4A2, COL4A5, COL5A3, COL6A3, COL7A1, COLEC12, COP1, COPS7B, COQ4, COQ5, COQ8A, COX20, COX7A2, COX7A2L, CPA4, CPAMD8, CPE, CPEB2, CPLANE1, CPLX3, CPNE7, CPNE9, CPSF1, CPT1C, CPXM2, CRACR2B, CREB1, CREB3L1, CREB5, CREBBP, CREM, CRHR1, CRLS1, CRTAP, CRTC3, CSAD, CSDC2, CSDE1, CSF1, CSMD1, CSNK1A1, CSNK1D, CSNK2B, CSRNP3, CST3, CSTF1, CTBP2, CTBS, CTF1, CTIF, CTNNA1, CTNNA2, CTNNB1, CTNND2, CTSA, CTSB, CTSH, CTSO, CTTN, CTTNBP2NL, CUBN, CUL9, CUTA, CWC15, CWC27, CXADR, CXCR2, CXCR4, CYB5A, CYB5R1, CYFIP2, CYP7B1, CYRIB, CYTL1, DAAM1, DAAM2, DAB1, DACH1, DACT3, DAP, DAPK2, DAPK3, DAZAP1, DBNDD2, DBNL, DCAF12L1, DCAF13, DCAF8, DCBLD2, DCHS1, DCLK1, DCTN3, DDAH1, DDC, DDX18, DDX24, DDX27, DDX31, DDX41, DDX46, DDX47, DDX5, DDX52, DDX55, DENND1C, DENND4A, DENR, DEPDC1, DEPDC5, DFFA, DGKD, DGKH, DGLUCY, DHODH, DHRS9, DHX58, DIAPH2, DIDO1, DIO2, DIS3, DISP1, DKK3, DLC1, DLG2, DLG3, DMKN, DMPK, DMTF1, DMXL2, DNAAF1, DNAH11, DNAJC12, DNM1L, DNM3, DNMT3A, DNPEP, DNTTIP2, DOCK3, DOCK4, DPF2, DPH1, DPH6, DPY19L4, DPYD, DRC11, DRC2, DRP2, DSEL, DSP, DST, DTNA, DUS1L, DUS2, DYNC1I1, DYNC1I2, DYRK1A, DZIP1, DZIP1L, DZIP3, E2F3, E2F8, E4F1, EBNA1BP2, ECE2, EDEM2, EDN3, EDNRB, EEF1B2, EFCAB11, EFHC1, EFNB1, EFNB3, EGFL7, EGR1, EHD2, EHD3, EIF3E, EIF3F, EIF3L, EIF4A1, EIF4G2, EIF4G3, ELAC2, ELAVL1, ELAVL2, ELAVL3, ELMO1, ELOVL6, ELP5, EMG1, EMILIN1, EMILIN2, EML2, EML4, ENAH, ENDOD1, ENPEP, ENSA, ENTREP1, EOMES, EPB41, EPB41L1, EPB41L2, EPB41L3, EPB41L5, EPC1, EPG5, EPHA5, EPHB1, EPHB3, EPS15, EPS8L1, ERAL1, ERBB3, ERC1, ERCC1, ERCC2, ERCC5, ERGIC2, ERP44, ESD, ESYT3, ETF1, ETS1, ETV4, EVI5L, EVL, EWSR1, EXO1, EXOC1, EXOC3, EXOSC10, EXOSC7, EXT1, EXTL1, EYA3, EZH2, EZR, FAABTP, FAIM, FAM111A, FAM120AOS, FAM120B, FAM124A, FAM13A, FAM13B, FAM162A, FAM184A, FAM193A, FAM221A, FAM227B, FAM228A, FAM3A, FAM47E, FAM89B, FAM8A1, FANCG, FANK1, FARSB, FAXC, FBF1, FBN2, FBRS, FBXL13, FBXL17, FBXL2, FBXL22, FBXL5, FBXL7, FBXO11, FBXO22, FBXO25, FBXO5, FBXO9, FBXW8, FCAMR, FCGRT, FCHO1, FDXR, FERMT2, FETUB, FGF18, FGFR1, FHIP1A, FHIP2B, FHL1, FIP1L1, FKBP5, FLI1, FLNB, FLT1, FMNL2, FMNL3, FN1, FNBP1L, FNDC1, FNDC3B, FNDC5, FOCAD, FOSL1, FOSL2, FOXA3, FOXJ3, FOXK1, FOXP2, FOXP4, FOXRED1, FRMD5, FRMD6, FRMPD2, FRY, FSTL3, FSTL4, FUBP1, FXYD6, FYN, FYRD1, FZD1, FZD10, G0S2, G2E3, GAB1, GABBR1, GABPB1, GABRA5, GABRB2, GADD45B, GAL3ST1, GALC, GALNT10, GALNT13, GALNT7, GAN, GARNL3, GAS1, GAS7, GATAD2A, GBA2, GCNT2, GCNT4, GDF2, GFI1B, GFPT1, GGNBP2, GGT1, GHITM, GIMAP6, GIT2, GJB7, GLIPR2, GLOD4, GLS, GNA11, GNAL, GNAO1, GNAS, GNE, GNG5, GNPDA2, GOLGA1, GOLGA2, GOLGA4, GOLGA6B, GOLGA8B, GOLIM4, GOPC, GORAB, GOSR2, GP2, GPATCH2, GPATCH2L, GPD1L, GPHN, GPM6A, GPNMB, GPR135, GPR85, GPRASP3, GPRC5B, GPS2, GRB10, GRB14, GRID1, GRK4, GRK5, GRM2, GRM3, GRPEL2, GRWD1, GSDMD, GSE1, GSN, GSTP1, GTF3C2, GUK1, GYG2, H2AC6, H2AZ2, H2BC21, H2BC5, H3-3B, HACD1, HACD3, HAMP, HAND1, HARS2, HAUS2, HBP1, HBS1L, HCK, HCRTR2, HDAC5, HDAC9, HDLBP, HEATR1, HECTD1, HECTD4, HERC2, HERC3, HERC4, HEXIM1, HEXIM2, HEY1, HGF, HGH1, HHATL, HHEX, HHIPL1, HIC2, HINT1, HLA-DPB1, HLX, HM13, HMBOX1, HMCN2, HMGA2, HMGB1, HMGB3, HMGN1, HMGXB4, HNF4G, HNRNPA1, HNRNPA2B1, HNRNPA3, HNRNPDL, HNRNPH1, HNRNPH3, HNRNPK, HNRNPL, HNRNPLL, HNRNPU, HOOK1, HOXD3, HOXD4, HOXD9, HP1BP3, HPN, HPS4, HPSE, HRH2, HROB, HS2ST1, HSBP1, HSD11B1, HSD17B2, HSD17B4, HSPA8, HSPB1, HSPBAP1, HSPE1, HSPG2, HSPH1, HTATSF1, HTR4, HTRA1, HVCN1, IBTK, ICAM3, ICOSLG, IDI1, IDS, IER3, IER5L, IFI16, IFNGR2, IFT27, IFT80, IFT88, IGDCC4, IGF1, IGSF1, IL10RB, IL12RB2, IL13RA1, IL17RB, IL1RAPL1, IL32, IL9R, IMP3, IMPG2, ING3, INHA, INHBB, INO80, INO80C, INPP4A, INPP5D, INPP5F, INPP5J, INSIG2, INTS11, INTS6, INTS8, IPO4, IPO9, IQCE, IREB2, IRF9, IRX2, IRX5, ITFG1, ITGA2B, ITGA4, ITGA7, ITGA9, ITGAE, ITGAX, ITGB1, ITGB3BP, ITIH5, ITPR3, ITSN1, ITSN2, IVNS1ABP, JADE1, JADE2, JAK3, JAKMIP2, JAM2, JMJD1C, KALRN, KANK1, KANK2, KANK4, KANSL3, KATNAL1, KATNBL1, KAZALD1, KCMF1, KCNA4, KCND1, KCNH2, KCNIP4, KCNJ2, KCNJ8, KCNK1, KCNK17, KCNMB1, KCNN1, KCNQ2, KCNQ5, KCTD12, KDM3A, KDM3B, KDM4B, KDM4C, KDM5B, KDM5C, KHDRBS1, KHDRBS2, KHDRBS3, KHK, KIAA1217, KICS2, KIDINS220, KIF13A, KIF16B, KIF17, KIF18A, KIF1B, KIF21A, KIF22, KIF23, KIF2A, KIF2C, KIF4A, KIF6, KIFC3, KIN, KIRREL1, KLC2, KLF12, KLF6, KLHDC2, KLHDC4, KLHL13, KLHL29, KLHL5, KLHL7, KLK5, KMT2C, KMT5B, KNL1, KNTC1, KPNA1, KRABD4, KRT20, KRT4, KRT6A, KRTCAP3, KSR2, KTN1, KXD1, KYAT3, L2HGDH, L3MBTL4, LAMA1, LAMA3, LAMA4, LAMB1, LANCL2, LARP1B, LAS1L, LBR, LCAT, LCORL, LDAF1, LDB2, LDHA, LDHD, LENG8, LGALS3, LGALS8, LHX4, LIG1, LIG3, LIMK2, LINS1, LIX1, LMCD1, LMNA, LMNB1, LMO2, LMOD1, LNX1, LONP1, LOXL1, LPAR1, LPCAT1, LPIN1, LPP, LRCH1, LRCH3, LRP10, LRP1B, LRP8, LRRC23, LRRC27, LRRC3, LRRC3B, LRRC49, LRRC7, LRRC8B, LRRFIP1, LRRFIP2, LRRN4, LRRTM4, LSM4, LSM6, LTBP1, LTBP3, LTF, LUC7L, LURAP1L, LZTS1, MAB21L2, MACF1, MACROH2A1, MADD, MAFB, MAGED1, MAGED2, MAL, MAMDC2, MAML2, MAN1A2, MAN1C1, MAN2A1, MAN2B2, MANEAL, MAOB, MAP3K12, MAP3K14, MAP3K7CL, MAP4, MAP4K1, MAP6, MAP7D2, MAPK1, MAPK13, MAPK8, MAPKAP1, MAPKAPK3, MAPRE3, MAPT, MARCHF6, MARCHF7, MARK3, MARVELD1, MAST2, MAST4, MATN2, MATR3, MBD1, MBD2, MBD5, MCC, MCF2L2, MCM10, MCM3, MCPH1, MCTP2, MDFIC, MDK, MEAF6, MED23, MED8, MEDAG, MEGF10, MEST, METTL15, METTL16, METTL17, METTL21A, METTL8, MFF, MFHAS1, MFSD11, MGAT4C, MGME1, MICAL1, MID1, MID2, MIMS2, MINDY1, MINDY3, MINK1, MIS18BP1, MKLN1, MLC1, MLF1, MLKL, MLLT10, MLLT6, MLPH, MMAB, MMD2, MME, MMP24, MMP25, MMS19, MNAT1, MOAP1, MOB3B, MOCS1, MORF4L2, MOV10, MOV10L1, MPC1, MPDU1, MPDZ, MPP3, MPP4, MPP7, MPZL1, MPZL2, MRGPRF, MROH7, MROH8, MRPL19, MRPL2, MRPL32, MRPL37, MRPL43, MRPS22, MRPS25, MRPS5, MSH2, MSRB2, MST1, MSX2, MTA1, MTA2, MTAP, MTCL1, MTDH, MTFR1L, MTHFD1L, MTHFR, MTIF3, MTOR, MTRF1, MTURN, MUC3B, MUC4, MUTYH, MVB12B, MVD, MXI1, MXRA7, MXRA8, MYCT1, MYEF2, MYH11, MYH13, MYH4, MYL12A, MYL6, MYLK, MYO10, MYO18A, MYO19, MYO3B, MYO5C, MYO7A, MYO9A, MYOF, MYOZ3, MYT1L, MZF1, N4BP2, N4BP2L2, NAA16, NAA25, NAALADL1, NAALADL2, NACA, NALF2, NAMPT, NANOS1, NAP1L1, NAP1L4, NASP, NAV1, NAV2, NBEA, NBPF1, NBPF15, NBPF3, NBPF8, NCAN, NCAPH, NCAPH2, NCLN, NCOA4, NCOA5, NCOA6, NCOR2, NDC1, NDEL1, NDFIP2, NDRG1, NDUFA3, NDUFA6, NECTIN3, NEDD4, NEDD4L, NEDD9, NEGR1, NEK10, NEK11, NELFCD, NET1, NEU4, NEURL2, NF1, NFAT5, NFATC2, NFIC, NFKBIZ, NFX1, NFYA, NFYB, NIBAN1, NIN, NIPBL, NIPSNAP2, NKD1, NLE1, NLGN1, NLRC4, NLRC5, NLRP12, NLRP7, NMRAL1, NNMT, NOC3L, NOCT, NOD1, NOD2, NOL10, NOL3, NOL4L, NOP16, NOP2, NOS2, NOSTRIN, NPAS2, NPTN, NQO2, NR2F1, NR3C1, NR3C2, NRBP2, NRDC, NRF1, NRG1, NRK, NRP1, NRP2, NRXN1, NSD2, NSFL1C, NSL1, NSMCE4A, NT5E, NUAK2, NUDCD2, NUDT1, NUDT4B, NUDT5, NUMA1, NUMB, NUP210, NUP214, NUP43, NUP54, NUP58, NUP98, NUTF2, NXF1, NXT2, OAS3, OAT, OBSCN, OBSL1, OC90, ODAD3, ODF2, OGA, OGDH, OIT3, OLFM1, OPA3, ORC6, ORMDL1, OSBP2, OSBPL10, OSBPL1A, OSBPL6, OSBPL8, OSBPL9, OSR2, OTOA, OTOF, OTUD6B, OTULINL, OVOL1, OVOL2, OXCT2, OXR1, P2RX1, P3H1, P4HA1, P4HA2, PAAF1, PABIR3, PABPN1, PACS1, PACSIN2, PADI3, PAK6, PAN2, PAN3, PANK1, PANK2, PAPPA, PAPPA2, PAQR3, PAQR5, PAQR6, PARD3B, PARD6A, PARK7, PARP1, PARS2, PASK, PATJ, PAX3, PCBP2, PCBP4, PCCA, PCCB, PCDHGA12, PCID2, PCM1, PCMT1, PCNX1, PCNX2, PCP4, PCSK2, PCSK7, PDCD2L, PDCD4, PDE10A, PDE2A, PDE4B, PDE5A, PDE7A, PDE8A, PDE8B, PDK2, PDK4, PDLIM4, PDLIM7, PDPK1, PDS5A, PDS5B, PDZD2, PDZD9, PDZK1, PELI1, PENK, PEX5, PFDN6, PFKFB3, PFKFB4, PFKM, PFKP, PGAM2, PGAM5, PGM3, PGRMC2, PHACTR3, PHC2, PHF10, PHF12, PHF19, PHF20, PHF20L1, PHF7, PI15, PI4KB, PICALM, PIGF, PIGG, PIGK, PIGN, PIK3R3, PIM1, PIP5KL1, PISD, PITPNB, PITPNC1, PITRM1, PKIA, PKIB, PKM, PKN2, PKN3, PKNOX2, PLA2G4C, PLA2R1, PLAT, PLCB1, PLCB3, PLCXD1, PLD2, PLEC, PLEKHA5, PLEKHA6, PLEKHA7, PLEKHB1, PLEKHG4B, PLEKHG6, PLK4, PLOD2, PLS3, PLSCR4, PLXNA2, PLXNC1, PLXND1, PM20D1, PMEPA1, PML, PMPCB, PMS1, PMS2, PNKD, PNO1, PNPLA6, POC1A, POC1B, POFUT3, POLD1, POLD4, POLE, POLK, POLM, POLQ, POLR1B, POLR1C, POLR1E, POLR3E, POLR3F, POLR3K, POMGNT1, POMP, POTEA, POU3F1, POU3F2, PPFIA4, PPFIBP2, PPIA, PPIP5K1, PPIP5K2, PPL, PPM1B, PPP1R12A, PPP1R16B, PPP1R1B, PPP1R1C, PPP1R3E, PPP2R1B, PPP2R2B, PPP2R2C, PPP2R3A, PPP2R5E, PPP3CB, PPP3CC, PPP4R4, PPP6R2, PRB3, PRDM16, PRDM2, PRDM5, PRELID2, PREPL, PRICKLE1, PRKAA1, PRKACB, PRKAR1A, PRKCE, PRKCI, PRKD2, PRLR, PRMT1, PRND, PROKR1, PRORP, PRPF4, PRPF40A, PRR14, PRR14L, PRR3, PRR5, PRSS12, PRUNE2, PSIP1, PSMA1, PSMA4, PSMA7, PSMB2, PSMB4, PSMC5, PSMC6, PSMD11, PSMD6, PSMD8, PSME4, PSPH, PSTK, PTBP1, PTCD3, PTER, PTGFR, PTGFRN, PTGR1, PTH1R, PTK2, PTK2B, PTPA, PTPN5, PTPRD, PTPRE, PTPRG, PTPRK, PTPRO, PTPRT, PTTG1, PWP2, PXK, PXMP2, PYGM, PYM1, PYROXD2, QKI, QRSL1, QSOX1, R3HCC1L, R3HDM1, R3HDM2, RAB11FIP5, RAB1A, RAB24, RAB26, RAB27A, RAB33A, RAB37, RAB3C, RAB3GAP2, RAB3IP, RAB40A, RAB40B, RAB4A, RAB5A, RAB6B, RAB9B, RABGGTB, RAC1, RAD1, RAD52, RAD54L, RAD54L2, RAI1, RAI14, RALA, RALBP1, RALGAPA1, RANGAP1, RAPGEF1, RAPGEF5, RASAL1, RASGRP1, RASSF7, RBBP6, RBCK1, RBFA, RBFOX1, RBFOX2, RBM15, RBM23, RBM26, RBM33, RBM39, RBMS1, RBMX, RBP1, RBPMS, RCBTB1, RDH12, REC8, RECK, RECQL5, REPS1, RERE, RET, RETREG2, REV1, RFC5, RFTN1, RFX3, RGL2, RGMA, RGPD4, RGS5, RGS6, RHBDD1, RHBDF2, RHOBTB1, RHOBTB2, RHOQ, RIDA, RIF1, RIMBP2, RIMKLB, RIMS1, RIMS2, RIPK2, RIPOR2, RMI1, RMND5B, RNF115, RNF123, RNF146, RNF185, RNF217, RNF220, RNF34, ROBO1, ROBO3, ROCK2, ROR1, ROR2, RORB, RPAP1, RPL27, RPL34, RPL37, RPL9, RPN2, RPP30, RPP40, RPRD1A, RPS15A, RPS23, RPS24, RPS4X, RPS6, RPS6KA1, RPS6KA3, RRAGB, RSL1D1, RSPH10B, RSPH3, RSRC2, RTEL1, RTKN2, RTL8C, RTN1, RTN3, RTN4, RTN4IP1, RUFY2, RUFY3, RUNX1T1, RUNX2, RUSC1, RUSC2, RUVBL2, RYR1, RYR3, S100A16, S100PBP, SALL3, SAMD4A, SANBR, SAP18, SARM1, SART3, SAT1, SAXO6, SCAF11, SCAPER, SCCPDH, SCLT1, SCLY, SCMH1, SCN2B, SCN3A, SCN4A, SCN5A, SCNN1G, SCRN3, SCUBE3, SDCCAG8, SEC16B, SEC23IP, SEC31A, SEC31B, SELENOH, SELENOM, SEMA3B, SEMA3D, SEMA4A, SEMA6B, SEMA6D, SENP2, SEPTIN11, SEPTIN6, SEPTIN7, SERTAD2, SERTAD4, SET, SETBP1, SETD7, SF3B1, SFMBT1, SFN, SFPQ, SFXN3, SGIP1, SGK1, SGPP2, SH2D2A, SH2D3A, SH2D4A, SH3BP5L, SH3GLB1, SH3PXD2A, SH3RF2, SH3TC2, SH3YL1, SHANK1, SHANK2, SHB, SHD, SHMT1, SHMT2, SHPRH, SHROOM3, SHTN1, SIAH1, SIAH2, SIDT2, SIGIRR, SIMC1, SIPA1L1, SIRPA, SIRT2, SKAP2, SKIC8, SKIL, SLC11A2, SLC12A2, SLC13A5, SLC15A1, SLC16A10, SLC17A7, SLC17A9, SLC19A3, SLC1A3, SLC1A4, SLC1A6, SLC20A2, SLC22A13, SLC25A17, SLC25A19, SLC25A22, SLC25A28, SLC25A3, SLC25A35, SLC25A47, SLC27A3, SLC27A6, SLC29A1, SLC29A3, SLC30A6, SLC30A7, SLC35B2, SLC35D1, SLC38A6, SLC38A8, SLC39A14, SLC39A4, SLC39A7, SLC3A2, SLC43A3, SLC44A2, SLC47A1, SLC4A3, SLC4A5, SLC4A7, SLC5A10, SLC5A6, SLC6A13, SLC6A15, SLC6A2, SLC6A4, SLC75A1, SLC7A1, SLC7A2, SLC8A3, SLC9A1, SLCO4A1, SLCO4C1, SLF2, SLIT1, SLITRK4, SLK, SLMAP, SMAP1, SMARCA2, SMARCA4, SMARCC2, SMARCD2, SMDT1, SMIM11, SMIM8, SMPD1, SMPD4, SMYD4, SNAP29, SNAPC1, SNAPC3, SNCAIP, SNRNP200, SNRNP70, SNRPA1, SNRPN, SNX10, SNX13, SNX14, SNX24, SOCS2, SOCS3, SOCS5, SOCS6, SON, SORBS1, SOX10, SOX13, SOX21, SOX5, SOX8, SOX9, SP8, SPARC, SPATA20, SPATA6L, SPATS2, SPECC1, SPEF2, SPG7, SPICE1, SPN, SPOCK3, SPOP, SPOPL, SPOUT1, SPTBN1, SPTLC3, SREK1, SRF, SRGAP3, SRP68, SRPK2, SRPX, SRSF10, SRSF11, SRSF3, SRSF4, SRSF7, SSB, SSBP2, SSBP3, SSC4D, SSH1, SSH2, SSPN, SSRP1, SSTR1, SSX3, ST3GAL3, ST3GAL4, ST6GAL2, ST7, ST7L, ST8SIA2, STAR, STARD4, STAU1, STK24, STK32C, STK33, STK38L, STOML2, STON2, STPG1, STX12, STX17, STX1A, STX2, STX3, STXBP2, STXBP5, SUGCT, SUMF1, SUN2, SUPT20H, SUSD2, SUSD4, SV2A, SV2B, SYDE1, SYNE2, SYNGAP1, SYNJ1, SYNJ2, SYNM, SYS1, SYT1, SYT15, SYT7, SYTL2, SYTL4, SZT2, TACC2, TAF15, TAF5, TALDO1, TANC2, TAOK3, TAS2R14, TATDN2, TAX1BP3, TBC1D1, TBC1D3H, TBC1D8B, TBC1D9B, TBPL1, TBX4, TCAF2, TCEA2, TCEAL9, TCF25, TCF3, TCF4, TCF7L1, TCOF1, TCTA, TDP1, TEAD3, TECR, TEDC2, TEF, TENM4, TENT5A, TENT5C, TEP1, TERF2IP, TERT, TESK2, TEX10, TFAP2A, TFAP2B, TFCP2, TFEB, TFG, TG, TGFA, TGFB1I1, TGFBR2, TGFBR3, THBS2, THNSL2, THOC1, THOC6, THUMPD2, TIAL1, TIAM1, TIMCC, TIMM17B, TIMP1, TIMP4, TJP1, TK2, TLE3, TLE4, TLE5, TLK2, TLL1, TLR4, TMBIM6, TMC5, TMCC2, TMED5, TMEM106C, TMEM119, TMEM135, TMEM161B, TMEM175, TMEM177, TMEM204, TMEM254, TMEM255A, TMEM37, TMEM39B, TMEM40, TMEM45A, TMEM59, TMEM79, TMX4, TNFAIP2, TNFRSF10C, TNFRSF21, TNFSF12, TNIK, TNIP1, TNK1, TNNT1, TNPO2, TNRC6A, TNS2, TNS3, TNS4, TNXB, TOM1L1, TOMM40, TONSL, TOP1MT, TOP6BL, TP53INP1, TP53INP2, TPD52, TPD52L1, TPM1, TPM2, TPM3, TPST2, TPX2, TRA2A, TRA2B, TRAF2, TRAF3IP2, TRAK1, TRAM1, TREX1, TRH, TRIAP1, TRIB3, TRIM14, TRIM2, TRIM29, TRIM33, TRIM44, TRIM52, TRIM54, TRIM6-TRIM34, TRIM9, TRIOBP, TRMT1, TRMT2B, TRNT1, TROAP, TRPM3, TRPS1, TSC1, TSC22D2, TSHZ3, TSPAN5, TSPAN9, TSPYL2, TSPYL4, TSSK1B, TSTD2, TTBK2, TTC12, TTC39B, TTF2, TTLL3, TTLL6, TUBA1A, TUBE1, TWIST1, TXK, TXNDC15, TXNDC17, TXNDC5, TXNRD2, TYK2, TYRP1, U2AF1, U2AF1L4, UACA, UBA6, UBA7, UBAC2, UBE2C, UBE2E1, UBE2E3, UBE3A, UBE4B, UBN1, UBQLN1, UBR2, UBR4, UBXN4, UCK2, UEVLD, UHRF2, ULK2, UMPS, UNC45A, UNC79, UPF3A, UPK1B, UPRT, UQCR10, UROS, USH2A, USP1, USP10, USP14, USP16, USP25, USP28, USP30, USP47, USP48, USP5, USPL1, UTP25, VAMP8, VAPB, VARS1, VCL, VEGFA, VENTX, VGF, VIL1, VIM, VIPR1, VIPR2, VMA22, VMP1, VPS13B, VPS13C, VPS39, VSIR, VSTM2L, VSTM4, VWA3B, VWA8, VWF, WAC, WASF3, WASHC3, WBP1, WDFY2, WDR11, WDR13, WDR31, WDR33, WDR41, WDR48, WDR49, WDR55, WDR62, WDR7, WDR70, WDR74, WDR75, WDR77, WFDC1, WIPF3, WNK1, WNK2, WNT11, WRAP53, WRAP73, WTAP, WWC2, WWC3, WWTR1, XKR5, XKR6, XPA, XPO1, YAF2, YARS2, YBX2, YEATS4, YLPM1, YPEL5, YTHDC1, YY1AP1, ZACN, ZBTB20, ZBTB21, ZBTB47, ZC3H11A, ZC3H14, ZCCHC10, ZCCHC2, ZCCHC24, ZCCHC7, ZCCHC9, ZDHHC11, ZDHHC13, ZDHHC23, ZFAND6, ZFAT, ZFC3H1, ZFP69B, ZFX, ZFYVE16, ZFYVE28, ZIC2, ZIC5, ZMYM1, ZMYM2, ZMYM6, ZMYND8, ZNF10, ZNF106, ZNF133, ZNF135, ZNF148, ZNF174, ZNF180, ZNF195, ZNF202, ZNF207, ZNF232, ZNF24, ZNF274, ZNF296, ZNF329, ZNF331, ZNF394, ZNF398, ZNF428, ZNF44, ZNF449, ZNF451, ZNF467, ZNF532, ZNF567, ZNF573, ZNF581, ZNF586, ZNF614, ZNF638, ZNF655, ZNF680, ZNF691, ZNF703, ZNF707, ZNF780A, ZNF804A, ZNF83, ZNF85, ZNF91, ZNF93, ZNHIT3, ZNRF1, ZRANB2, ZSCAN5A, ZWINT
Column: gkq405_SupplementaryDataFile1.txt--symbol
Caption: [Supplementary Data]

Paper: PMC2896198 (part 2 of 2)
